Paper: PMC9526148 (part 4 of 4)
Source: Rummagene, which extracts columns of genes from supplementary tables. Genes are given as human symbols even where the study used another organism, and not in the table's order.

Column: mmc3.xlsx-PP_pig_mouse_markers-Supplementary_Table_2H_Enriched_marker_genes_in_pig_and_mouse_PP_cells
Caption: Supplementary_Table_3Enriched marker genes of endocrine cell types and their conservation
Genes (1535): A1CF, ABCD1, ABCD3, ABHD10, ABHD11, ABHD2, ABHD4, ABRACL, ABRAXAS1, ACADM, ACADSB, ACBD3, ACD, ACOT13, ACOT7, ACOT9, ACOX2, ACP1, ACP2, ACRBP, ACSF3, ACSL5, ACTA1, ACTB, ACTG1, ACTN2, ACTR6, ACTR8, ADAMTS5, ADCK5, ADGRA3, ADGRD1, ADH5, ADM, ADO, AEN, AGFG2, AGR2, AGRN, AGTR1, AHR, AIFM2, AIG1, AK5, AKAP10, AKIRIN2, AKR1A1, AKR1B1, AKR7A2, AKT1, ALAS1, ALDH1A1, ALDH3A2, ALG3, AMOTL1, AMOTL2, ANAPC10, ANAPC7, ANKMY2, ANKRD12, ANKRD16, ANKRD29, ANKS4B, ANKZF1, ANO10, ANP32A, ANTXR2, ANXA1, ANXA5, AP1G2, AP1S1, AP1S3, AP3S1, AP5B1, APH1A, APIP, APOA1, APOBEC3B, APOO, APOOL, APTX, ARF4, ARFGAP1, ARFIP2, ARHGAP17, ARHGAP21, ARHGAP42, ARHGEF38, ARL10, ARL2, ARL4A, ARL5A, ARL6IP6, ARMCX3, ARMCX4, ARMH4, ARNT2, ARPC1B, ARPC3, ARPC4, ARRDC3, ARRDC4, ARSB, ASF1A, ASNS, ASNSD1, ASPH, ASPSCR1, ATF3, ATF4, ATP11C, ATP1A1, ATP5MC3, ATP5MK, ATP7A, ATP8B1, ATPSCKMT, AUP1, B3GAT2, BACC1, BACE2, BBS7, BCAM, BCAS2, BCKDK, BCL11A, BCL3, BCL7A, BDH2, BICC1, BLVRB, BMAL1, BMP1, BMP7, BPGM, BRCC3, BRD9, BRIX1, BTBD3, BTG2, BYSL, BZW1, C11orf24, C12orf43, C12orf75, C14orf132, C17orf58, C19orf33, C19orf47, C1QBP, C1QTNF1, C1R, C1S, C1orf210, C21orf91, C2CD4D, C2orf72, C3orf18, C3orf52, C5orf63, C6orf62, C9orf85, CA2, CACFD1, CACNA2D2, CACNB1, CADM4, CALM2, CALR, CAMK2D, CAPN10, CAPN7, CASP6, CASP7, CASR, CASTOR1, CAVIN1, CBLC, CBLN4, CBR1, CBX3, CBX8, CCDC112, CCDC137, CCDC181, CCDC184, CCDC198, CCDC43, CCDC50, CCDC61, CCDC68, CCDC80, CCDC9, CCDC90B, CCDC93, CCN1, CCN2, CCND3, CCNG1, CCNG2, CCNL1, CCNYL1, CCSAP, CCSER2, CCT2, CCT3, CCT4, CCT5, CCT7, CCT8, CD200, CD276, CD40, CD74, CD82, CD83, CD9, CDA, CDC16, CDC42, CDC42EP3, CDC42EP5, CDH17, CDH2, CDK11A, CDK16, CDK2AP1, CDK4, CDK7, CEBPZ, CENATAC, CEP43, CEP44, CEP63, CEPT1, CFAP36, CFH, CFI, CFL1, CFL2, CFLAR, CGNL1, CHCHD3, CHIC2, CHKA, CHN2, CHPF, CHPT1, CIB1, CIDEB, CIRSR, CITED2, CIZ1, CLBA1, CLDN11, CLDN4, CLDN7, CLDND1, CLIC1, CLIC4, CLSTN3, CMAS, CNBP, CNIH4, CNN3, CNOT4, CNPY2, CNPY4, CNRIP1, CNTLN, COIL, COL6A3, COL8A1, COL9A2, COPE, COPS5, COQ5, COQ8A, COQ9, COTL1, COX18, COX19, CPNE3, CPNE4, CPNE8, CPPED1, CPQ, CPSF2, CPT1A, CPT2, CRAT, CREG1, CRIP2, CRYBA2, CRYM, CSK, CSNK1D, CSNK1E, CSNK1G3, CSRNP1, CSRP2, CST3, CTDSP1, CTHRC1, CTNNB1, CTNS, CTSC, CTSS, CTTNBP2NL, CTXN1, CUTC, CUX1, CWC27, CXCR4, CXorf38, CYB5R5, CYBA, CYGB, CYP1A1, CYTH2, CYTH3, DALRD3, DAP, DAPK3, DBN1, DBNL, DCAKD, DCBLD2, DCPS, DCTD, DCTPP1, DCUN1D5, DDAH2, DDOST, DDX11, DDX20, DDX21, DDX39B, DERL3, DESI2, DGAT1, DHDDS, DHRS3, DHRS4L2, DHX32, DHX36, DHX38, DMD, DNAJA1, DNAJB11, DNAJC7, DNASE2, DNM2, DNPEP, DOCK7, DOHH, DORIP1, DPH6, DPP4, DR1, DRC8, DTNA, DUS4L, DUSP10, DUSP2, DUSP5, DUSP6, DYNLL1, DYNLT1, DYNLT3, DYRK3, DZIP3, EAPP, EBP, ECE2, ECHDC1, ECHDC2, EEF1A1, EEF1D, EEF1G, EFNA1, EFS, EGFR, EGR1, EGR2, EGR4, EIF1, EIF2B2, EIF2B3, EIF2D, EIF3D, EIF3G, EIF3I, EIF3L, EIF4A1, EIF4E2, EIF4EBP1, EIF5A, ELF3, ELL2, ELOVL2, EMG1, EML1, ENPP1, ENTPD5, EP300, EPC2, EPCIP, EPDR1, EPHX1, EPM2AIP1, EPS8L3, ERBB3, ERBIN, ERG28, ERGIC2, ERH, ERI3, ERRFI1, ESF1, ETFA, ETFBKMT, ETFDH, ETHE1, ETS2, ETV1, EXOSC5, EXOSC8, EYA3, F3, FAF1, FAM107B, FAM110A, FAM163A, FAM171B, FAM3B, FAM81A, FARS2, FAU, FBL, FBLIM1, FBP1, FBXL12, FBXL20, FBXL6, FBXO25, FBXO46, FBXO7, FCF1, FCGRT, FERMT1, FEZ2, FGD6, FGF1, FGF13, FGF14, FGFR1, FGFR4, FHAD1, FHL3, FKBP10, FKBP11, FKBP3, FKBP9, FLNA, FLOT1, FLRT2, FLT3LG, FNTB, FOXA3, FOXS1, FRG1, FRZB, FSTL1, FTH1, FTSJ1, FUS, FXYD5, FXYD6, G0S2, G2E3, GABBR1, GABRB3, GADD45B, GALC, GALK1, GALNT3, GALNT7, GAS2, GAS2L1, GAST, GATA4, GATC, GBGT1, GBP2, GC, GCA, GCLC, GEM, GEMIN2, GFRA1, GINS2, GLRX5, GLT1D1, GLT8D1, GLTP, GLUL, GMPR, GMPS, GNA14, GNAS, GNG2, GNG7, GNPNAT1, GOLM1, GOLT1B, GOSR1, GPAA1, GPC4, GPC6, GPD1L, GPN3, GPR155, GPRC5C, GRAMD1C, GRB7, GRIK2, GRK6, GRPEL2, GRWD1, GSDMD, GSPT2, GSR, GSTK1, GSTM3, GSTM4, GTF2A1, GTF2F2, GTF3C6, GTPBP3, H2AZ1, H3-5, HAAO, HACD1, HADHA, HBS1L, HCFC1R1, HDAC2, HDGFL2, HDIP1, HEATR3, HEBP1, HEBP2, HECW2, HERC4, HES1, HEXA, HEXB, HIBCH, HIPK2, HK1, HM13, HMG20B, HMGA1, HMGB1, HMGB2, HMGB3, HMGN1, HMGN2, HMGN3, HMGN5, HMGXB4, HNF4G, HNMT, HNRNPA2B1, HNRNPA3, HNRNPAB, HNRNPF, HNRNPR, HPCAL1, HPS4, HS2ST1, HSD11B1, HSD17B14, HSD17B7, HSP90AB1, HSPA14, HSPE1, HTATIP2, HTRA1, HYAL2, HYCC1, HYLS1, ID1, ID2, ID3, ID4, IDH2, IDNK, IDUA, IER3, IFI35, IFIH1, IFIT3, IFNGR2, IFRD1, IFT122, IFT46, IFT80, IGBP1, IGFBP2, IGFBP7, IK, IKZF2, IL11RA, IL1RAP, IL7, ILK, INF2, ING3, INO80B, INO80C, INPP5A, INPP5K, INSR, INTS11, INTS9, IPO9, IQGAP2, IRF1, IRF6, ISG15, ISL1, IST1, ITGA2, ITGA3, ITGB1, ITM2A, ITM2C, ITPA, ITPRID2, JAG1, JPT1, JUP, KANK1, KATNBL1, KATNIP, KBTBD2, KBTBD3, KBTBD8, KCNT2, KCTD3, KDELR1, KDELR2, KDELR3, KDM5B, KHDRBS1, KIAA0040, KIAA0408, KIF21B, KIN, KLF10, KLF11, KLF12, KLF3, KLF7, KLHL15, KLHL20, KLHL21, KLHL23, KLHL24, KLHL42, KMT5B, KNOP1, KRI1, KRT8, KXD1, LAMB1, LAMC2, LANCL1, LAP3, LARP6, LARS1, LASP1, LATS2, LAX1, LCN2, LDLRAD3, LDLRAD4, LEAP2, LEPROT, LFNG, LGALS3, LGALS3BP, LGALS9, LGMN, LINS1, LMBR1, LMBR1L, LMBRD1, LMO4, LMO7, LMTK2, LPAR6, LPCAT4, LRCH1, LRMDA, LRRC40, LRRFIP1, LRWD1, LSM3, LSR, LTA4H, LTBR, LURAP1L, LXN, LY96, LYRM1, LYRM2, LYRM4, LZTS2, MACIR, MACROD1, MACROH2A2, MAD1L1, MAEA, MAF, MAGOH, MALT1, MAN2A1, MAP2K3, MAP2K6, MAP4K4, MAPKBP1, MARVELD2, MAZ, MBNL3, MBTPS1, MCF2L, MCFD2, MCM7, MCMBP, MCUB, MDK, MDM4, ME1, ME3, MED10, MED17, MED21, MED6, MEIS1, MESD, METAP1, METTL1, MEX3C, MFGE8, MFHAS1, MGAT1, MGMT, MGST1, MIER2, MIF4GD, MIX23, MKRN2OS, MLLT11, MMP2, MMP3, MOB4, MORF4L2, MOV10, MPDZ, MPHOSPH10, MRPL19, MRPL54, MRPS34, MRRF, MRTFA, MRTO4, MSI1, MSL2, MT3, MTA2, MTAP, MTARC2, MTG1, MTIF3, MTMR7, MTMR9, MTURN, MTUS1, MXD1, MYADM, MYDGF, MYL6, MYL9, MYO10, MYO1D, N4BP2L2, NAB2, NAGK, NANP, NAV2, NBEAL1, NBEAL2, NCAPH2, NDRG2, NDUFAF2, NDUFV2, NECTIN2, NEFM, NEK1, NEK8, NELFCD, NELL2, NES, NEURL1, NFE2L2, NFKB1, NFKB2, NFKBIA, NFKBIE, NFYB, NFYC, NIBAN2, NIP7, NIPA2, NIPSNAP3A, NMI, NOAZFP, NOC3L, NOC4L, NOL4L, NOLC1, NOP9, NPAS4, NPHP1, NPNT, NQO1, NR4A1, NRAS, NRP2, NSMCE2, NT5C, NT5C3A, NT5DC2, NTN4, NUAK2, NUBP2, NUCB2, NUDCD1, NUDT2, NUDT21, NUDT22, NUDT5, NUMBL, NUP42, NUP43, NUP88, NUPR1, NUTF2, OAT, OCLN, OSGIN1, OSGIN2, OSTC, OTULINL, OXR1, P3H4, PACC1, PAFAH1B3, PAIP2B, PAK1IP1, PAK6, PANX2, PAOX, PAPPA2, PARD3B, PARN, PARP16, PARP3, PBDC1, PBX3, PCDH10, PCDH9, PCIF1, PCNA, PDAP1, PDE8B, PDGFA, PDGFB, PDIA5, PDLIM7, PDPN, PDZRN3, PELI1, PERP, PFDN4, PFN1, PGCKA1, PGM1, PHB2, PHF5A, PHKA1, PHLDA2, PHLDB2, PHTF2, PHYHIPL, PIBF1, PIGB, PIGK, PIGQ, PIGU, PIGX, PIK3AP1, PIM3, PIR, PISD, PKIA, PKP2, PLA2G12A, PLAUR, PLEK2, PLEKHA5, PLEKHB1, PLPP1, PLS3, PLXDC2, PMAIP1, PMEPA1, PNP, PNPLA8, POGK, POLA2, POLD2, POLR1F, POLR1G, POLR2D, POLR2G, POLR2H, POMGNT1, POP7, PPDPF, PPIA, PPIC, PPP1CA, PPP1R14B, PPP1R15A, PPP1R3B, PPP1R7, PPP1R9A, PPP2R5D, PPP3CA, PPP4C, PPP4R4, PPY, PRCP, PRDX1, PRDX2, PRDX4, PRELID1, PRELID3A, PRIM2, PRKAB1, PRKACB, PRKAR1B, PRKAR2B, PRKCSH, PRMT1, PRMT3, PRMT7, PROC, PROS1, PRPF3, PRR16, PRSS23, PRSS35, PSEN1, PSMA1, PSMA5, PSMB10, PSMB2, PSMB4, PSMB7, PSMC2, PSMC6, PSMD4, PSMD6, PSME1, PSME2, PTAR1, PTCH1, PTDSS1, PTGFR, PTGR1, PTGS1, PTMA, PTP4A1, PTP4A3, PTPA, PUS7, PUS7L, PVR, PWP1, PYCR1, PYY, QDPR, QKI, QPCTL, QSOX1, QTMAN, QTRT1, R3HDM4, RAB11A, RAB11B, RAB21, RAB4A, RAB8B, RABGAP1L, RACK1, RALA, RALB, RAMP1, RAMP3, RAN, RANBP1, RANGAP1, RAP1A, RAP2B, RAP2C, RARA, RARS2, RASAL2, RASSF6, RAVER2, RBBP8, RBM25, RBM3, RBM4, RBMS1, RBMS3, RBMX, RBP4, RBPMS, RBSN, RCC2, RCL1, RCN1, RDH14, RECK, RELL1, RER1, RESF1, REXO4, RFC2, RFC3, RFC4, RFESD, RFFL, RFX7, RGS4, RHBDD1, RHBDD3, RHOBTB1, RHOC, RIC1, RICTOR, RILPL2, RIMS2, RIN2, RIOX2, RIPK2, RIPK4, RIPPLY2, RIPPLY3, RMDN1, RNASEL, RND3, RNF128, RNF139, RNF141, RNF146, RNF150, RNF2, RNH1, RNMT, RORB, RPA1, RPAP1, RPF2, RPIA, RPL10, RPL11, RPL12, RPL13, RPL15, RPL18, RPL18A, RPL19, RPL21, RPL22L1, RPL26, RPL28, RPL29, RPL32, RPL35, RPL36A, RPL37, RPL38, RPL4, RPL5, RPL6, RPL7A, RPL8, RPLP0, RPP40, RPS10-NUDT3, RPS11, RPS12, RPS13, RPS14, RPS15, RPS18, RPS19, RPS2, RPS20, RPS24, RPS25, RPS26, RPS27L, RPS29, RPS4X, RPS5, RPS6, RPS6KA3, RPS7, RPS9, RPSA, RPUSD1, RRAS, RRP9, RSPRY1, RSU1, RTF1, RTKN, RUVBL2, RWDD3, S100A10, S100A2, S100A6, SALL2, SANBR, SAP30BP, SASH1, SAT1, SAT2, SAV1, SBF1, SCAF4, SCG3, SCYL3, SDC2, SDC3, SDC4, SDCBP, SDF4, SEC13, SEC22A, SEC61G, SECTM1, SELENOP, SELENOS, SEMA4F, SEMA6A, SEPTIN11, SERBP1, SERP1, SERPINA1, SERPINA3, SERPINB1, SERPINB9, SERPINF2, SERPINI1, SERTAD1, SERTAD3, SFMBT1, SFRP1, SFT2D1, SGCE, SGTB, SH3BGR, SH3BGRL, SH3GL2, SHISA2, SHISA4, SIGMAR1, SINHCAF, SIRAL1, SIRT1, SKAP2, SKIL, SLC10A3, SLC12A2, SLC15A4, SLC16A10, SLC16A13, SLC16A7, SLC18A2, SLC22A23, SLC25A15, SLC25A20, SLC25A3, SLC25A30, SLC25A33, SLC29A1, SLC2A1, SLC35A1, SLC35A2, SLC35C1, SLC37A1, SLC38A11, SLC38A6, SLC39A3, SLC40A1, SLC41A1, SLC44A1, SLC44A2, SLC68A1, SLC75A1, SLC9B2, SLC9D1, SLITRK6, SMAD3, SMAD7, SMAP1, SMAP2, SMARCC1, SMC4, SMIM20, SMIM7, SMTN, SMURF1, SMURF2, SMYD2, SNCA, SNIP1, SNRNP48, SNRPA, SNRPB2, SNRPD2, SNRPD3, SNRPE, SNRPN, SNTB1, SNX16, SORBS2, SOX4, SOX6, SOX9, SP100, SP110, SPATS2L, SPINDOC, SPINT1, SPINT2, SPOCK2, SPON2, SPOP, SPR, SPRTN, SPRY1, SPRY4, SPSB3, SPTLC2, SRBD1, SRD5A3, SRGAP1, SRI, SRM, SRP19, SRP72, SRRM1, SRSF2, SRSF3, SRSF6, SRSF7, SS18L2, SSR2, SSR3, ST14, ST3GAL1, ST8SIA3, STARD3, STMN1, STMN3, STN1, STRADB, STX6, STYX, SUMF1, SUN2, SVBP, SWAP70, SYNE2, SYNGR2, SYT5, SYTL1, SYTL5, TADA1, TAF1A, TAF7, TAGLN, TAGLN2, TAGLN3, TALDO1, TAMALIN, TAPBPL, TATDN1, TAX1BP3, TBC1D1, TBC1D22B, TBC1D31, TBC1D4, TBPL1, TC2N, TCEA2, TCEAL7, TCEANC2, TCF21, TCF3, TCF7, TCIM, TDG, TELO2, TENT5A, TES, TESC, TFB1M, TFDP2, TFF2, TGFA, TGFB1, TGFB1I1, TGIF1, THAP12, THBS1, TIAM1, TICAM1, TIMM10B, TIMM44, TIMP1, TIMP2, TIMP3, TIPARP, TLE1, TLK1, TLR3, TM4SF4, TMA7, TMED1, TMED6, TMED9, TMEM101, TMEM102, TMEM117, TMEM123, TMEM150C, TMEM151A, TMEM176A, TMEM176B, TMEM243, TMEM38A, TMEM39A, TMEM50A, TMEM51, TMEM54, TMEM59, TMEM72, TMEM8B, TMEM98, TMIE, TMLHE, TMOD2, TMSB10, TMSB4X, TMTC1, TMTC3, TMUB1, TNFRSF12A, TNFRSF1B, TNFSF12, TNNT1, TOMM20, TOMM22, TOMM70, TOP3A, TOX, TP53, TP53I11, TPBG, TPCN1, TPM1, TPM4, TPP2, TPST1, TPT1, TRAF1, TRAF6, TRAPPC6A, TRIB3, TRIM27, TRIM3, TRIM38, TRIM45, TRIM9, TRIQK, TRMT10C, TRMT61A, TSC22D2, TSGA10, TSPAN1, TSPAN12, TSPAN13, TSPAN14, TSPAN15, TSPAN17, TSPAN2, TSPAN6, TSPAN7, TSPO, TSR3, TTC1, TTC32, TTC5, TTC9C, TUBB, TUBB1, TUBB2B, TUFT1, TULP3, TXN, TXNDC9, TXNRD1, TYMS, UAP1L1, UBA3, UBALD2, UBASH3B, UBB, UBC, UBE2E1, UBE2F, UBE2I, UBE2L6, UBE2QL1, UBE4B, UBR7, UBXN6, UCHL1, UCHL3, UFM1, UFSP2, UGDH, UGT8, UNC50, UNC93B1, URI1, UROD, UTP14C, UTP20, VARS1, VASP, VAT1, VCL, VKORC1, VMP1, VPS16, VPS25, VPS37B, WBP1, WBP4, WDR1, WDR18, WDR43, WDR59, WDR81, WDSUB1, WIPI1, WIPI2, WNK2, WSCD1, WWP2, XAF1, XKR4, XPA, XYLT2, YBX1, YIF1A, YIF1B, YIPF2, YIPF3, YJU2B, YPEL2, ZBTB16, ZBTB8A, ZC3H10, ZC3H12A, ZC3HC1, ZCRB1, ZDHHC14, ZDHHC16, ZDHHC17, ZDHHC4, ZEB1, ZFAND1, ZFAND5, ZFP36, ZFP62, ZFR2, ZFTRAF1, ZNF146, ZNF184, ZNF260, ZNF346, ZNF391, ZNF496, ZNF518B, ZNF575, ZNF606, ZNF692, ZNF710, ZNF770, ZNF786, ZNF821, ZYX

Column: mmc3.xlsx-PP_pig_mouse_markers-Unnamed_1
Caption: Supplementary_Table_3Enriched marker genes of endocrine cell types and their conservation
Genes (1169): A1CF, AAMDC, ABCB8, ABHD10, ABHD17B, ACAP3, ACE2, ACHE, ACOX3, ACSL1, ACTG1, ACTMAP, ACVR1, ACVR2B, ADAM15, ADCY6, ADK, AGFG2, AGPAT4, AGTRAP, AHCY, AIG1, ALCAM, ALDH18A1, ALDH1B1, ALDH4A1, ALDH7A1, ALDOC, ALS2, AMER1, AMOTL2, AMPH, AMT, AMZ2, ANGPTL6, ANKFY1, ANKRA2, ANKRD62, ANXA11, ANXA2, AP1M1, AP3S1, AP4M1, AP5Z1, APH1B, APLP1, APOLD1, APP, ARB2A, ARF4, ARHGAP44, ARHGAP6, ARHGEF1, ARHGEF19, ARHGEF28, ARHGEF9, ARID5B, ARL16, ARL17A, ARL4C, ARL4D, ARL6IP6, ARMC7, ARMCX4, ARMCX5, ARMCX6, ARNT2, ARRDC1, ARRDC2, ARRDC4, ASAP2, ASF1A, ASL, ASPHD1, ATF3, ATL1, ATP11A, ATP11B, ATP6V1G2, ATP9A, ATXN1, ATXN7L1, B3GALT4, B3GNT9, B4GALT7, BAIAP2L1, BAMBI, BASP1, BBX, BCAM, BCL10, BCL11A, BCL9L, BCS1L, BEND5, BEND7, BLOC1S4, BLVRB, BMP2, BNIP3L, BRMS1L, BRPF3, BSG, BTBD1, BTBD2, BTBD3, BTD, BTF3, BTG3, C16orf54, C1QTNF4, C1RL, C1orf21, C1orf52, C1orf53, C22orf39, C8orf88, C9orf72, C9orf85, CACNB1, CACNB2, CACNB3, CADPS, CALB1, CALM2, CAMTA2, CAPSL, CARM1, CASK, CAVIN3, CCDC107, CCDC120, CCDC15, CCDC157, CCDC22, CCDC39, CCDC8, CCN1, CCND3, CCP110, CCPG1, CCZ1B, CD151, CD81, CD83, CD9, CDC25A, CDC42, CDC42EP3, CDC42EP5, CDIN1, CDK18, CDK5, CDK7, CDKN1B, CDKN2AIP, CDO1, CDV3, CELF2, CELF4, CENPQ, CEP295, CEP350, CEP41, CEP97, CERS2, CFAP263, CFAP53, CFAP96, CFI, CFL2, CGN, CHAC2, CHD1, CHD4, CHD6, CHKA, CHMP1A, CIART, CIT, CLCC1, CLDN4, CLDN6, CLDND1, CLIP3, CLP1, CLPS, CLSTN3, CLTRN, CLU, CMPK1, CMTR1, CNBP, CNKSR1, CNPY4, CNRIP1, COIL, COL1A2, COTL1, COX16, CPLANE1, CPNE8, CPPED1, CPQ, CPSF4, CPSF7, CRAT, CRBN, CREBZF, CRIP2, CRMP1, CRTC2, CRY1, CRYZ, CSRNP1, CSRP1, CSRP2, CST3, CSTPP1, CTBP2, CTHRC1, CTR9, CTSO, CTSZ, CTXN2, CUEDC1, CXXC5, CYB561D2, CYB5R5, CYS1, CYSTM1, DAPK1, DCAF17, DCAF4L2, DCAKD, DCLK2, DCUN1D1, DDB1, DDX20, DDX23, DENND1A, DENND5B, DEPP1, DERA, DGKZ, DIPK1A, DIPK2A, DIS3L2, DIXDC1, DLAT, DMD, DNAAF2, DNAJB5, DNAJC12, DNAJC18, DNAJC25, DNASE2, DNPEP, DNPH1, DOP1A, DOT1L, DPH5, DPH7, DRAP1, DRC1, DSG2, DSTN, DTD1, DTWD1, DUSP10, DUSP16, DUSP26, DUSP8, DYNLRB2, DYRK3, DZIP3, EBPL, ECE2, ECI2, EDN3, EDRF1, EEF1A1, EEF1A2, EEF1B2, EEF1G, EFEMP2, EFHD2, EFNA1, EFNB1, EFNB3, EFR3A, EGR2, EHD4, EHF, EIF2A, EIF2AK4, EIF3E, EIF3F, EIF3H, EIF4A2, EIF4B, EIF4H, ELAPOR1, ELAVL1, ELF1, ELL, EML2, EML4, EP300, EPB41L5, EPCAM, EPG5, EPHX4, EPM2A, ERAL1, ERC1, ERF, ERG28, ERI2, ERI3, ERICH5, ERMP1, ESAM, ETFBKMT, ETV1, EXOC6, EXT1, F3, FAAP100, FAH, FAHD2B, FAM114A1, FAM149A, FAM161A, FAM168B, FAM193A, FAM53A, FAM81A, FANCL, FARSA, FBXO11, FBXO4, FBXO42, FEZ1, FFAR4, FGD2, FGF14, FGFR1, FKBP7, FLOT1, FLT3LG, FLYWCH2, FMO5, FNBP1, FOLR1, FOXA3, FOXN2, FOXO4, FOXP1, FRMD4A, FRMD4B, FUCA2, FXYD3, FYN, FZR1, GABBR1, GABPB1, GADD45A, GADD45B, GALNT13, GAN, GAS2L1, GATA6, GATB, GC, GCLM, GCN1, GFRA1, GINS4, GLA, GLIS2, GLO1, GLS, GLTP, GM2A, GNAI1, GNAS, GNB4, GOLPH3L, GOPC, GPATCH8, GPN3, GPR119, GPR161, GPR180, GPRC5C, GPT, GPX2, GPX3, GRAMD1A, GRB14, GRIA3, GRIK5, GRSF1, GSN, GSPT2, GSTK1, GSTM3, GTF2H3, GUCA1A, GUCY1B1, GXYLT1, GYS1, GZF1, H3-5, HACD1, HACL1, HADHB, HAPLN1, HAUS1, HAUS6, HBEGF, HCCS, HCFC1, HCFC1R1, HDAC11, HDAC8, HDHD2, HEBP1, HECTD2, HERC3, HES1, HEXD, HIF1AN, HILPDA, HK1, HLF, HMGN1, HMGN5, HMGXB4, HNMT, HNRNPDL, HNRNPR, HPGD, HSDL2, HSPA4L, HSPB1, HSPB8, HUS1, HYAL1, ID1, ID3, IER5, IFIH1, IFITM2, IFNGR1, IFNGR2, IFRD1, IFT122, IGF2BP3, IGSF21, IKBIP, IKZF2, IL17RC, IL18BP, ING5, INO80C, INO80D, INO80E, INPP1, INPP5J, IRAK2, IRF2BPL, IRX2, IST1, ISYNA1, ITGB1, ITM2B, ITM2C, ITPR1, ITSN2, JARID2, JMJD8, JPT1, JUP, KANSL1, KAZALD1, KBTBD4, KCNIP4, KCNK1, KCNN2, KCTD1, KCTD13, KDELR3, KDM2A, KHDC4, KHDRBS1, KHDRBS3, KIAA0753, KIAA1671, KIAA1958, KIF16B, KIFC3, KLC3, KLC4, KLF10, KLF7, KLHDC8B, KLHL11, KMT5A, KPNA4, KRT18, KXD1, L2HGDH, LAMC1, LARGE1, LARGE2, LASP1, LCA5, LDHD, LETMD1, LGALS3BP, LGALS8, LGMN, LIMA1, LIN54, LMCD1, LMNB1, LPIN2, LRP1, LRPPRC, LRRK1, LSM14A, LSM3, LSR, LYSET, LYSMD3, MACROD1, MAD2L1BP, MAFF, MAGEH1, MAL2, MAN1C1, MAN2A1, MANSC1, MAP2K1, MAP2K3, MAP2K7, MAP3K7, MAP3K8, MAP4K5, MAPK6, MAPK8IP1, MAPRE1, MATCAP2, MBD5, MBIP, MBLAC2, MBNL2, MBTD1, MCEE, MCM7, MCTP2, MCU, METTL15, METTL16, METTL8, METTL9, MGMT, MGST3, MID1, MID1IP1, MIF4GD, MLLT3, MNMIP1, MOB3A, MON1A, MOV10, MPG, MPHOSPH6, MPP2, MPPED2, MPRIP, MPV17L, MPZ, MPZL3, MRM3, MRPS30, MSANTD3, MSL1, MTCL3, MTF2, MTHFD2L, MTMR11, MTMR7, MTTP, MYH10, MZT1, N4BP2, NAB2, NACA, NAE1, NAPB, NAPEPLD, NAPG, NAPRT, NCAPD3, NCS1, NDN, NDRG1, NEDD4L, NEFM, NEMP1, NHERF1, NHSL1, NKAPL, NME5, NME7, NMI, NOP2, NOP53, NOPCHAP1, NOSTRIN, NPAS4, NPC1, NPM1, NPR2, NPTX1, NRBF2, NRIP1, NRSN1, NSD1, NTAN1, NTM, NTN4, NTPCR, NUAK2, NUBP2, NUBPL, NUCB1, NUDT11, NUDT13, NUDT16, NUMBL, NUP85, OAT, OAZ2, OBI1, OCLN, OCRL, OGFOD3, OPA1, OPHN1, OSBPL1A, OSBPL9, OSCP1, OXA1L, P3H4, PACSIN2, PAFAH1B3, PAFAH2, PAK1, PAK5, PALLD, PAM, PAPPA2, PARM1, PARP14, PAWR, PBLD, PBX1, PCBP4, PCCB, PCNT, PDCD7, PDE4D, PDIA5, PDP1, PER3, PERP, PEX19, PFKL, PFKM, PGGHG, PGM1, PGRMC1, PGS1, PHAF1, PHKA2, PHLDA1, PIAS1, PIAS3, PIBF1, PID1, PIGC, PIGS, PIK3IP1, PIM3, PIP5K1C, PITPNM2, PKIA, PKM, PKN1, PKP3, PLA2G12A, PLAAT3, PLAG1, PLAGL1, PLD3, PLEC, PLEKHA2, PLEKHA7, PLEKHB1, PLEKHJ1, PLEKHO1, PLIN3, PLK2, PLPP3, PLS1, PLS3, PMM2, PMPCA, POLE4, POLG, POLR2D, POLR3F, POP4, POU6F2, PPDPF, PPFIBP1, PPIP5K1, PPM1M, PPP1R35, PPP2R2A, PPP2R2B, PPT1, PPT2, PPY, PRDM5, PRDX1, PRDX4, PRELID3B, PRIM2, PRKAG1, PRKCI, PRKRA, PRMT2, PROS1, PRPF3, PRPF38B, PRSS36, PRXL2A, PSD3, PSMB10, PSMD8, PTGES, PTGR3, PTP4A3, PWWP3B, PYGL, PYGO1, PYROXD1, PYY, QTMAN, RAB13, RAB20, RAB27B, RAB2B, RAB3C, RAB40B, RAB5B, RABEPK, RABIF, RABL3, RAD23B, RAI2, RALGAPA2, RAP1GAP, RASGRF2, RASSF3, RBBP7, RBM12, RBM14, RBM24, RBMS3, RBMX, RBP4, RCCD1, RCN1, RCN3, RECQL5, RELA, RELL2, RESP18, REV1, REXO4, RFC5, RFXAP, RGCC, RGS17, RGS7BP, RHOC, RHOG, RHOU, RIDA, RITA1, RNF103, RNF121, RNF128, RNF185, RNF19A, RNF213, RNF216, RNF32, RNF4, RNF40, RNF5, RNGTT, RORC, RPA3, RPAIN, RPGRIP1L, RPL13, RPL14, RPL15, RPL23A, RPL24, RPL3, RPL34, RPL35A, RPL36AL, RPL37, RPL4, RPL6, RPL7, RPL8, RPL9, RPLP0, RPP38, RPS12, RPS13, RPS15A, RPS16, RPS17, RPS18, RPS19, RPS23, RPS25, RPS26, RPS27A, RPS29, RPS3, RPS3A, RPS4X, RPS7, RRAS2, RRS1, RSPH10B, RTN1, RUFY2, S100A16, SAP30BP, SASH1, SAT2, SCG5, SCN3A, SCN9A, SCRN2, SDC2, SDC4, SDCBP, SEC61A2, SEL1L3, SELENOI, SEMA3E, SEMA4B, SEMA4F, SEMA6B, SENP3, SEPHS1, SERGEF, SERINC5, SERP2, SERPINB9, SERPINE2, SERPINH1, SERTAD1, SERTAD2, SETBP1, SF3B1, SFRP5, SGCE, SH2B1, SH3BGR, SH3BP4, SHISA5, SHLD2, SHQ1, SHROOM3, SIDT2, SIMC1, SIPA1, SIRT5, SLBP, SLC12A5, SLC12A9, SLC17A5, SLC17A9, SLC18B1, SLC25A17, SLC25A33, SLC27A1, SLC29A4, SLC2A9, SLC35A1, SLC35A4, SLC35A5, SLC35G2, SLC39A11, SLC39A3, SLC48A1, SLC4A3, SLC4A4, SLC9A9, SLF1, SLX4IP, SMAD4, SMAD7, SMARCA1, SMC4, SMG6, SMIM15, SMIM26, SMIM7, SMPD4, SMPDL3A, SNAPIN, SND1, SNRNP200, SNRNP25, SNRPD3, SNRPN, SNX1, SNX12, SNX18, SNX21, SNX24, SNX7, SNX9, SORCS2, SORD, SOX5, SPAG1, SPART, SPATS2, SPINT2, SPON2, SPP1, SPRY1, SPRYD3, SPRYD4, SRC, SRSF5, SRXN1, SSBP2, ST3GAL1, ST3GAL6, ST6GAL1, ST6GALNAC5, ST8SIA3, STARD13, STAT6, STIP1, STK11IP, STK38, STK4, STMN1, STMN3, STN1, STRADA, STRADB, STX16, STX1A, SUMO2, SUMO3, SUPT16H, SUPT20H, SUPT3H, SUPT7L, SWT1, SYBU, SYNE1, SYNE2, SYPL1, SYT16, SYTL2, SYTL5, SZRD1, TAF3, TAF8, TAP1, TAPBPL, TAPT1, TAX1BP3, TBC1D22A, TCAF1, TCEA3, TCF12, TCF20, TCHP, TCOF1, TDRKH, TESC, TET1, TEX10, TFB2M, TFDP2, TFE3, TFIP11, TGDS, THAP1, THBS3, THNSL2, THOC3, THOC6, THOP1, THRA, TICAM1, TIGD2, TIMMDC1, TIMP2, TLE1, TLN1, TMBIM1, TMED1, TMED4, TMEM131L, TMEM14A, TMEM165, TMEM175, TMEM176A, TMEM230, TMEM237, TMEM260, TMEM268, TMEM38B, TMEM41A, TMEM59L, TMEM86A, TMOD3, TMSB10, TNFRSF12A, TNFSF12, TNIK, TNIP1, TNRC6B, TOMM22, TOMM34, TOP3B, TP53I13, TPK1, TPM1, TPM2, TPM4, TPST1, TRAF7, TRIB2, TRIM44, TRIM7, TRIOBP, TRIQK, TRMT1, TRMU, TSC22D4, TSEN15, TSPAN12, TSPAN13, TSPAN17, TSR2, TST, TTLL1, TUBB2B, TUBB6, TUBGCP2, TXNDC5, TYW5, UBALD1, UBE2B, UBE2L6, UBE2V1, UBQLN2, UCHL1, UCK1, UGGT2, UIMC1, UMAD1, UPK3A, UQCRFS1, USE1, USP11, VAMP7, VAT1, VDAC3, VGLL4, VIPAS39, VIRMA, VMP1, VPS26B, VPS37C, VPS37D, VPS41, VPS9D1, VRK2, VSIG10, VWA5A, WBP1, WDR46, WDR55, WDR59, WDR91, WEE1, WNK3, WRAP53, WSB1, WWC1, XPO4, XYLT2, YAF2, YIPF4, YJU2B, YTHDF2, ZBTB10, ZBTB2, ZBTB43, ZC3H8, ZDHHC12, ZDHHC14, ZDHHC20, ZDHHC4, ZEB1, ZFAND5, ZFR, ZFYVE19, ZMYM4, ZNF207, ZNF226, ZNF25, ZNF281, ZNF304, ZNF365, ZNF395, ZNF407, ZNF408, ZNF45, ZNF507, ZNF511, ZNF608, ZNF653, ZNF655, ZNF706, ZNF768, ZNF770, ZNF821, ZRANB3, ZSWIM4, ZW10, ZWINT, ZYX, ZZZ3
